Paper: PMC12474612
Gene lists read by software from the paper's tables and supplementary files (Rummagene). Names were converted to human gene symbols, whatever the organism studied; row order is not kept.

Column: 10565_2025_Article_10086.nxml-Table_1-Target_Gene_RNA
Genes (14): ANGPTL3, ARHGAP5, BATF2, COXFA4, DEK, HDGF, HOXA10, KLHL5, PARP1, PTEN, RPRD1B, SPHK2, SUV39H2, ZMYM1
